Source: Rummagene, which extracts columns of genes from supplementary tables. Genes are given as human symbols even where the study used another organism, and not in the table's order.

Genes (7): DLL1, DLL3, HES7, LFNG, MESP2, RIPPLY2, TBX6
Column: OS-17-1890.nxml-TABLE_1-Genotypes

Paper: PMC12146123
